Source: Rummagene, which extracts columns of genes from supplementary tables. Genes are given as human symbols even where the study used another organism, and not in the table's order.

Genes (5): ALPL, BMP2, GAPDH, IBSP, SPP1
Column: v1.xml-Table_1-Target_Gene

Paper: PMC13565528
